Gene lists read by software from the paper's tables and supplementary files (Rummagene). Names were converted to human gene symbols, whatever the organism studied; row order is not kept.

Genes (31): LRP1B, NRXN3, SLC39A8, CADM2, TFAP2B, KCTD15, MAP2K5, GNPDA2, MC4R, LINGO2, FANCL, SEC16B, ETV5, TMEM160, NEGR1, TMEM18, GPRC5B, MTIF3, SH2B1, MTCH2, FTO, PRKD1, BDNF, ZNF608, QPCTL, PTBP2, DNAJC27, RPL27A, FAIM2, NUDT3, TNNI3K
Column: v1.xml-Appendix_A-Nearest_Gene

Paper: PMC4878452
